Paper: PMC5421802
Gene lists read by software from the paper's tables and supplementary files (Rummagene). Names were converted to human gene symbols, whatever the organism studied; row order is not kept.

Column: pone.0177276.s001.docx-0-Gene
Caption: the remaining portion of Illumina Adapter Sequences (Illumina, USA). Primer sequences are listed in **S1**  Primers used in the 1st PCR step of library preparation.(DOCX)  Click here for additional data file
Genes (6): TP53, KRAS, BRAF, EGFR, ESR1, NRAS
